Paper: PMC12147657
Gene lists read by software from the paper's tables and supplementary files (Rummagene). Names were converted to human gene symbols, whatever the organism studied; row order is not kept.

Column: v1.xml-Table_4-Transcription_factor
Genes (8): CEBPA, CREB1, GATA2, GATA6, HOXA10, SP1, STAT6, YAP1
